Gene lists read by software from the paper's tables and supplementary files (Rummagene). Names were converted to human gene symbols, whatever the organism studied; row order is not kept.

Genes (11): GBE1 TREM2 TYROBP HTRA1 CTSA COL4A1 NOTCH3 RNF216 LMNB1 CSF1R TREX1
Column: v1.xml-Table_1-Gene

Genes (8): ELOVL1 GJC2 POLR3A HYCC1 AHCY POLR3B CNTNAP1 PLP1
Column: v1.xml-Table_4-Gene

Paper: PMC9951823
